Source: Rummagene, which extracts columns of genes from supplementary tables. Genes are given as human symbols even where the study used another organism, and not in the table's order.

Genes (7): CD24, MME, CD34, CD44, POU5F1, ALDH1A1, PROM1
Column: bcbcr-suppl.2-2015-045.nxml--STEM_CELL_MARKER
Caption: and EpCAM are the most commonly used proteins to identify CSCs in various cancers (**Table 2**)  Main cancer stem cell immunophenotypic markers across different neoplasmsCD24CD44ALDH1EpCAMCD133Oct-4CD34c-KitCD10

Paper: PMC4644141
